Paper: PMC12126730
Gene lists read by software from the paper's tables and supplementary files (Rummagene). Names were converted to human gene symbols, whatever the organism studied; row order is not kept.

Column: main.nxml-Table_2-Gene
Genes (19): IDO2 KMO ACSM5 AHR TDO2 TPH1 SLCO4C1 IDO1 SLC22A2 SLC16A10 ITGB3 SLC7A5 ACSM2B ERICH3 SLC19A1 ACSM2A SLC6A4 CHST11 TSPAN5

Column: mmc1.docx-0-Gene_symbol
Genes (21): IDO2 SLC19A1 MAOA SLC6A4 SLC22A2 AHR TDO2 KMO TPH1 SLC7A5 SLCO4C1 TSPAN5 IDO1 ACSM2B ACSM2A MAOB CHST11 ITGB3 SLC16A10 ERICH3 ACSM5

Column: mmc1.docx-1-Gene
Genes (18): ACSM5 KMO IDO2 TPH1 SLC16A10 IDO1 CHST11 AHR ITGB3 TSPAN5 SLC7A5 SLCO4C1 TDO2 ACSM2B SLC19A1 ACSM2A SLC6A4 SLC22A2
